Paper: PMC10806268 (part 112 of 167)
Source: Rummagene, which extracts columns of genes from supplementary tables. Genes are given as human symbols even where the study used another organism, and not in the table's order.

Column: mmc5.xlsx-h_all_v2022_1_Hs_symbols-Unnamed_429
Genes (440): ACADM, ACP4, ACSM2B, ADAMTS3, ADGRB1, ADORA1, AHCTF1, ALDH1A2, ALPL, ALX1, ANXA2, AP1S3, APOD, APP, AQP1, AQP4, AR, ARAF, ARHGEF12, ASCL1, ATF4, ATG9B, ATP1A2, ATP1A3, ATP1B1, ATP2A1, ATP5MC3, ATP5PF, ATP6V1C2, AVPR1A, AXL, B2M, BACE1, BCL7B, BGLAP, BIRC5, BMP2, BMP4, BMP5, BMP8A, BMPR2, BNIP3, BSG, BSND, C4BPB, CA9, CACNA1H, CACNA2D4, CAMK2D, CAMK2N2, CAMSAP2, CAPN2, CARTPT, CCDC88A, CCL5, CCL8, CCN4, CCNB2, CCND2, CCNH, CD274, CD276, CD33, CD36, CD38, CD59, CD69, CD9, CDCA3, CDCA8, CENPI, CFAP126, CFAP45, CHMP4A, CHMP7, CLEC7A, COIL, COL1A2, CSF1R, CXCL10, DBNL, DCAF11, DCTN2, DDHD1, DDX4, DEFB110, DNAAF11, DYNC1I1, EBP, EIF2B4, ENPP7, EPN3, ERRFI1, ETNK2, EXOSC2, EXOSC7, EZH2, FAM32A, FBXO30, FBXW5, FDXR, FGF18, FGF22, FGF6, FGF9, FGL2, FIBIN, FMOD, FOXJ3, FPR2, FRMD8, FSHB, FUT6, FXN, FZD3, GABRA4, GABRA5, GABRA6, GABRE, GADD45B, GATM, GCG, GCH1, GDF9, GHRL, GHSR, GJB1, GLUL, GNAT1, GNG13, GPATCH1, GPR137B, GPR174, GPR55, GRIK3, GRN, GRPEL1, GRWD1, GSK3B, GSTM3, GTF2H5, H1-5, HAP1, HAT1, HDAC7, HECW2, HES1, HEY1, HMGCL, HOXA5, HOXA7, HPS4, HPX, HSPA8, HTR5A, ID2, IFIH1, IFNB1, IFNE, IGF2R, IL11, IL15, IL17RA, IL18R1, IL1A, IL27, IL36R, INCENP, IPPK, IRF3, ITGA1, ITGA2, ITGB1, ITIH4, JARID2, KCNB1, KCNF1, KCNH4, KDM4C, KDR, KIF11, KIF13B, KIF22, KIR2DL4, KLHL24, KLHL9, KLRC1, KREMEN2, KRTAP20-3, LARP1, LATS1, LEP, LHCGR, LHX3, LIF, LIMK1, LIMK2, LTF, LYN, MAGEA2B, MAGEE1, MAK16, MAP4, MAPK11, MAPK15, MAPK3, MAPKAP1, MAPT, MED1, MED25, MED31, MEGF10, MEIOC, MELK, MFF, MGA, MMP12, MON1A, MPC2, MRPL48, MRPS14, MRPS21, MT1H, MTOR, MYO1E, MYO1G, MYO6, MYO7A, NAV3, NCSTN, NDEL1, NDUFV3, NFE2L2, NGFR, NLRP2B, NOTO, NPAS4, NPHP4, NR1H2, NR1I3, NSG1, NSMF, NTN1, NTSR1, NUDT12, NUDT8, NUP155, ODAD4, OR3A3, OR4A5, OR51A4, OR6C2, OR6C6, P2RY1, PAF1, PAK2, PCDH17, PCDHA6, PCDHB10, PCK1, PDPK1, PEX12, PGK2, PID1, PIEZO1, PIK3R5, PKD1, PLA2G1B, PLA2R1, PLCG1, PLEC, PMS2, PNLIPRP1, POLA2, POLR2H, POLR2M, POM121C, PPP3CA, PRDX1, PRKAG2, PRKCE, PRKN, PRPSAP1, PRSS22, PTAFR, PTGS2, PTK2, PTK7, PTPN22, PTPN23, PYCARD, RAB19, RAB4B, RAB8A, RAC2, RAG2, RARG, RARS1, RBFOX2, RCHY1, RCSD1, RELL1, RETREG1, REV3L, RHOA, RIGI, RMP64, RNF144A, RNF2, ROCK2, ROS1, RPGR, RPL32, RPS27L, RPS4X, RTN4R, RUNX1, RUNX1T1, RUNX2, SAV1, SCGB1A1, SCN1B, SCNN1A, SCNN1B, SCNN1G, SCT, SEMA4C, SERPINE2, SERPINI1, SFRP2, SGPP1, SH3PXD2B, SH3RF3, SHARPIN, SHISA9, SHTN1, SIX1, SKAP1, SKI, SKIL, SLC17A5, SLC1A2, SLC24A3, SLC25A30, SLC25A42, SLC26A7, SLC2A10, SLC30A2, SLC4A7, SLURP1, SMAD1, SMAD2, SMAD6, SMARCB1, SNX3, SOX17, SOX9, SP100, SPACDR, SPDEF, SPDYA, SPDYE10, SPDYE5, SPOCK2, SPOUT1, SRC, SRGAP2, ST8SIA6, STAT3, STC1, STK24, STK3, STX3, SVIP, SYF2, SYN1, SYT17, SYT3, TAF4, TAF7, TAOK1, TAS2R1, TAS2R13, TAS2R8, TBC1D25, TENM3, TENT4B, TFAP4, TFE3, TGFB2, TGFBR2, TIAM2, TICAM2, TINAGL1, TIPE3, TJP1, TMEM106B, TMEM242, TMEM50A, TMOD3, TMPRSS11F, TNFRSF11A, TNFSF14, TPO, TREML1, TRIM15, TRIM29, TRIM32, TRIM33, TRIM49D1, TRIM54, TSEN2, TSPY2, TWIST1, TYK2, UBAC2, UBE2K, UBE2M, UQCRC2, USP17L7, VAMP3, VAMP8, VCL, VDR, VPS36, WARS1, WASHC5, WDR1, WNT5A, WNT7A, WWP2, XDH, YOD1, YTHDC2, YWHAE, ZBTB48, ZFP91, ZFPM2, ZNHIT3, ZPR1

Column: mmc5.xlsx-h_all_v2022_1_Hs_symbols-Unnamed_430
Genes (439): AAAS, AAMDC, ABCC10, ABL1, ACADS, ACER2, ACKR1, ACO1, ACP1, ACTG1, ADA2, ADAMTS2, ADGRB3, ADIPOQ, ADNP, AGGF1, AGPAT3, AKAP5, ALDH3A2, ALK, ALOX15, ALOX5, ALPL, ALS2, ALX4, AMBP, AMELX, AOX1, APLP2, APOBEC1, APOC3, APOLD1, AQP5, ARFIP2, ARHGAP24, ARV1, ATF6, ATP12A, ATP13A3, ATP1A3, ATP2A2, ATP6V0D2, ATP6V1G1, ATP7A, ATP8A2, AWAT2, BABAM1, BAG5, BMAL1, BMP6, BMPR1A, BRD4, BRSK1, BUD31, CACNA1G, CACNA2D1, CACNG5, CADM1, CAMK1, CAPG, CAPZA1, CASP8, CBFA2T3, CC2D2A, CCDC39, CCL11, CCL19, CCL3L3, CCL5, CCL7, CCND3, CD14, CD274, CD81, CD84, CDC20, CDC25B, CDK1, CDK11B, CEP164, CFAP45, CKAP5, CLASP1, CLCA2, CLEC16A, CLEC4G, CNOT1, CNOT6L, COLEC12, COPG2, CORO1C, CPSF7, CRTC1, CSF1, CSRNP2, CUL5, CUX2, CXCL12, CXCR5, CYP27C1, DAPK2, DCUN1D5, DEFB112, DNAI1, DOCK2, DTL, DYNC1H1, DYSF, EBF2, EEF1G, EIF2B3, EPC2, EPHA7, EXOC6, FBLL1, FBXO31, FEM1A, FGF10, FGF16, FGF7, FGFR1, FOXH1, FOXO3, FOXO4, FREM2, FSHR, FUT7, GABBR1, GABRA6, GABRB1, GAS6, GATA2, GBA1, GBF1, GCC2, GCHFR, GCLC, GDF10, GDNF, GFI1, GINS3, GIP, GJA1, GNAT2, GOLGA4, GPHRA, GPR37, GRIK4, GRIN1, GSN, GSTM4, GSX1, GTPBP4, H1-6, HEBP2, HK1, HLF, HMGA2, HOMER3, HOXA11, HOXA9, HOXD3, HRC, HSPA5, HSPD1, HTR6, ICAM1, IFNG, IHH, IL12A, IL15RA, IL1B, IL4I1, INPP5K, IRAG2, IRF7, ISG15, ITGA2, ITGA3, ITIH6, ITK, ITSN2, JUNB, JUP, KCNG1, KCNH3, KCNK6, KEAP1, KIDINS220, KIF1A, KIFC1, KIT, KLF4, KLF5, KLHDC10, KLRC2, KRT2, KRT79, LDB1, LEPR, LHCGR, LIF, LILRA5, LIMD1, LIMK2, LIMS1, LIN7A, LMOD3, LNPK, LRTM2, LUZP1, LYN, MAOB, MAP3K12, MAP6, MAPK7, MCUR1, MED11, MED28, MFSD8, MIA2, MIGA1, MKKS, MKNK2, MMP27, MNT, MPV17L2, MRPL2, MRPS23, MST1R, MT1M, MTERF2, MYO7A, MYORG, NAB2, NAGA, NAT10, NAV1, NDEL1, NDN, NKG7, NLGN2, NLGN4X, NMT1, NOD2, NOG, NOS3, NQO2, NR1H4, NSFL1C, NSMCE4A, NSUN3, NUCLEOLIN, NUDT19, NUMA1, OASL, OGT, OR1D4, OR4A16, OR51A2, OR52B2, OR6A2, OR6C4, OR6N2, P2RX7, P2RY4, P3H1, PAK1, PALM, PANK4, PCDHA5, PCDHB9, PDIA3, PDLIM1, PDLIM7, PDPK1, PDX1, PELI1, PGGT1B, PHYH, PIAS2, PIK3CA, PINK1, PIP5K1C, PKD2, PLA2G4A, PLCG2, PLEKHN1, PNLIPRP2, POLE3, POLK, POLR2I, POU5F1, PPP1R15A, PPP1R42, PPP2R5E, PRKD1, PRPSAP2, PTEN, PTH1R, PTPN22, PUM2, PXK, RAB24, RAC2, RALA, RAPGEF6, RARA, RELA, REST, RFC1, RFLNB, RGS17, RHBDD3, RHOB, RHOBTB3, RIGI, RILPL1, RIMS3, RNF6, RNF8, ROBO1, RPS6KA1, RUNX3, RYBP, SAMD4B, SBF1, SCARB2, SCN2B, SCNN1A, SCNN1B, SCNN1D, SCX, SEMA4D, SEMA5A, SERPINA5, SERPINB13, SERPINE2, SERPINF2, SETDB2, SF3A2, SFRP1, SGCB, SH3BGRL3, SH3BP5, SIRT3, SIX3, SKIC2, SKP1, SLC12A5, SLC1A3, SLC25A32, SLC30A3, SLC7A11, SMAD3, SMAD4, SMARCC1, SMG6, SMN1, SNAP29, SNX30, SOCS6, SOD1, SOX15, SP5, SPATA46, SPC25, SPTBN4, SRC, SRMS, STAT1, STK4, STX16, STX4, SULT1E1, SUMO1, SYK, SYN2, SYT10, TACSTD2, TAF5, TAS2R7, TAS2R9, TBX1, TENM3, TFDP1, TFEB, TFF1, TGFB3, THNSL2, THY1, TMED5, TMEM163, TMEM176A, TMOD2, TNFAIP3, TNFSF10, TNFSF18, TNFSF4, TOLLIP, TOMM22, TP53, TREM2, TRH, TRIM44, TRIM48, TRIM58, TRMT10A, TRMT44, TRPV1, TTLL1, TUBA3E, TWIST1, UBE2D3, UCP2, UFM1, ULK1, UNG, UQCRFS1, USP50, VAX2, VEGFA, VIRMA, VNN1, VPS35, WASHC2C, WDPCP, WDR62, WNK2, WNT11, WNT7A, XDH, XRN1, ZBTB7B, ZC3H8, ZDHHC17, ZFP36, ZIC1, ZNF521

Column: mmc5.xlsx-h_all_v2022_1_Hs_symbols-Unnamed_431
Genes (437): ABHD6, ABL2, ACADM, ACSM4, ACTL6A, ADAM17, ADAM2, ADAMTS1, ADAMTSL5, ADGRB1, ADNP, AGAP2, ALCAM, APOA1, APP, AQP3, AR, ARHGAP35, ARHGAP44, ARHGEF18, ARID4B, ARIH1, ARL3, ARL6, ARRB2, ASCC2, ASIC2, ASPM, ATG16L2, ATMIN, ATP1A4, ATP1B2, ATP6V0B, ATP6V1F, ATRX, BACE1, BCL10, BCL7B, BIN3, BLOC1S1, BMI1, BMP4, BMP7, BMPR1B, BRAF, BUD13, CACNB1, CACNG4, CALR, CANX, CAPZA2, CARD9, CBFB, CBX7, CC2D1B, CCDC47, CCKAR, CCL19, CCL21, CCL8, CCNE1, CD19, CD22, CD2AP, CD38, CD44, CDC42, CDC50A, CDK5, CDK5R2, CENPS, CHMP4C, CHMP6, CHRD, CLIC4, CLPB, CNOT10, CNOT2, CNOT8, CORO1C, CRB2, CTF1, CTPS2, CUX1, CXCL10, DCAF12, DDR1, DDX39B, DEFB113, DERL2, DGCR8, DHX29, DICER1, DNAH1, DND1, DSN1, DYNC2LI1, ECHDC2, EIF2B2, ELOVL4, ELP5, EPPK1, ESPL1, EZR, FAS, FBXO21, FGF1, FGF21, FGF8, FGFR1, FGFR3, FGGY, FLAD1, FMR1, FOSL1, FOXG1, FRRS1, FSHR, FUCA2, FURIN, FZD4, GABRA5, GABRB1, GABRB2, GABRG1, GAL, GAS2L2, GAS6, GATA2, GATA3, GDI2, GFI1, GFI1B, GFRA1, GIPR, GJB7, GP2, GPAA1, GPCPD1, GPER1, GPIHBP1, GPR65, GRB2, GRIK5, GRM5, GSTM5, H2AC8, H3C4, HBP1, HLA-A, HMGB2, HOATZ, HOMER2, HOXA10, HOXB1, HPN, HRG, HSD17B12, HSP90AA1, HTR7, HTT, ICE1, ID3, IDH1, IFNW1, IFT88, IGBP1, IHH, IL10, IL12B, IL17RA, IL20RB, IL27, IL33, IL36RN, INO80E, IP6K2, IPO13, IRF8, IRGM, ITGA2, ITGA3, ITGA4, ITGA5, JAK2, KCNT1, KIF25, KLC4, KLRB1, KLRC1, KLRC3, LAPTM5, LDLR, LEFTY2, LHCGR, LHX1, LIME1, LIMS1, LMO7, LMOD1, LOXL3, LRSAM1, LTA4H, MACROH2A1, MAP1B, MAP2K1, MAPK4, MAPT, MAS1, MBD2, MBTD1, MED19, MIF, MNAT1, MPV17L, MRPL4, MRPS33, MSH6, MT1X, MT3, MYADM, MYO7B, MYOZ2, NAGLU, NANOS2, NBN, NCOA1, NCOR1, NCS1, NDP, NEDD4, NEK11, NEURL1, NFE2L2, NHERF1, NLK, NLN, NOCT, NOL3, NOS1, NOTCH1, NOTO, NPTN, NR4A1, NRAP, NRP1, NRXN1, NSDHL, NTMT1, OAZ1, OCRL, OR2B8, OR2G6, OR4A15, OR5T3, OR8S1, OTULIN, OXSR1, PAFAH1B1, PAK2, PAPPA2, PARD6B, PCDHA4, PCDHB6, PCIF1, PENK, PFAS, PGM5, PGR, PIAS4, PICALM, PIK3C3, PITX1, PLA2G12A, PLA2G2A, PLA2G2C, PLCG2, PLD3, PMEL, PML, PMS2, POFUT2, POLA1, POLD1, POLR2J, POPDC2, PPARG, PPP1R8, PRKN, PRP4K, PSMD12, PTH, PTK2, PTPN1, PTPRN, PTPRO, RAB26, RAB32, RAI14, RARB, RARRES2, RB1CC1, RBM44, REC8, REST, RET, RFC2, RGCC, RHOA, RICTOR, RIPK2, RIPOR1, RNASEH2C, RNF125, RNF126, RNF135, RNF207, ROBO1, ROCK2, RPH3AL, RPTOR, RTN4R, S1PR3, SCG2, SCN4A, SCNN1B, SCNN1D, SCNN1G, SDC1, SEH1L, SEMA4C, SEMA4F, SERPINI2, SETDB2, SETSIP, SFN, SFRP1, SGCD, SHROOM3, SIRT1, SIRT2, SKI, SLC1A4, SLC25A34, SLC30A4, SLC39A4, SLC4A10, SLC4A7, SLC7A5, SLC7A8, SLC8A2, SMAD1, SMAD4, SMAD5, SMAD7, SMARCA1, SMARCA2, SMARCC2, SMN2, SMPDL3B, SNRNP200, SOCS5, SOD2, SOX17, SPI1, SRPRB, SSBP1, SSU72, STARD8, STARD9, STIM2, STK11, STT3A, STX11, STX12, STX5, SUMO1, SYMPK, SYNJ1, SYT1, TAF6, TAF9, TARDBP, TAS2R13, TAS2R8, TBX15, TCHP, TCL1A, TCTN3, TECRL, TEX14, TFF2, TFIP11, TFPT, TINAGL1, TLK1, TMEFF2, TMEM167B, TMEM39A, TMOD1, TNFRSF1B, TNFRSF9, TP53, TP53I13, TPCN1, TRA2B, TRIM36, TRIP13, TRIQK, TRPM2, TSC1, TSSK2, TYW1, UBE2B, UBE2L3, UBXN6, UCP3, UPF3B, UPP1, UQCRH, UTRN, VEGFC, VIPAS39, VPS39, WDR1, WFS1, WNT7B, WWTR1, XKR8, XRCC1, YJEFN3, ZBTB43, ZDHHC1, ZDHHC20, ZFAND5, ZFP57, ZNF705A

Column: mmc5.xlsx-h_all_v2022_1_Hs_symbols-Unnamed_432
Genes (436): ABCB1, ACER2, ACHE, ACOXL, ACP5, ACTN2, ADGRE5, AIRE, ALOX15B, ALOX5, ANAPC15, ANAPC2, ANOS1, AP3D1, APOA2, APOBR, APOD, ARFIP2, ARRB2, ASB18, ASIC1, ATM, ATP11C, ATP1B1, ATP1B4, ATP6V0E1, ATP7B, B4GALT1, BAG5, BICD2, BLOC1S6, BMP2, BMP5, BMP8A, BMPR1B, BMPR2, BORA, BRAP, BRCA1, BRCA2, BTRC, C11orf71, C1GALT1, CACNB2, CAMK2D, CAMSAP3, CAPN7, CAPZA3, CAPZB, CARD11, CARNS1, CASP1, CBFB, CCL11, CCL2, CCL20, CCN4, CCNE2, CCNF, CD38, CD46, CD83, CD9, CDC42, CDC42BPB, CDC42EP2, CDH1, CDT1, CEACAM6, CGN, CGNL1, CLASP2, CNOT3, CNTN2, COG5, COL24A1, COPB1, CTSL, CXCL1, CXCL3, DBNL, DEFB114, DICER1, DMRTC2, DPF3, DPP10, DRAXIN, DROSHA, ECE2, EIF2B5, EIPR1, ERAP2, ESS2, FADD, FAM53B, FCGR1A, FGF2, FGF22, FGF9, FGFR2, FGFR3, FHOD1, FN1, FYN, FZD5, GABRA6, GABRB2, GABRB3, GABRG2, GALR1, GATA1, GATA3, GCH1, GCLM, GDF15, GH1, GPI, GPM6B, GPR160, GPR17, GPS1, GRXCR2, GSTP1, GTF2H2, H2AC7, H4C15, HECTD1, HECW2, HES1, HEY2, HFE, HIPK2, HLA-B, HMGA1, HNF4A, HOMER1, HOXA13, HOXB3, HSP90AB1, ID2, ID4, IDS, IFNE, IFNG, IFT52, IGF1, IL13, IL17A, IL1B, ILK, INCENP, INO80, INPP5E, INSRR, ISL1, ITGA4, ITGA5, ITGB1, ITGB1BP2, ITGB3, ITPKA, KCNE2, KCNH2, KDM1A, KDSR, KIF22, KIF3B, KIF4A, KLHL24, KLHL7, KLRC1, KLRD1, KNSTRN, KRT85, KY, LCAT, LDOC1, LEF1, LIAT1, LIF, LRRC8A, LSM4, LTB4R, LTF, MAGOHB, MAK, MAP2K2, MAPK14, MAPK8IP1, MAPRE1, MBL2, MBP, MED25, MEFV, MINK1, MLIP, MLYCD, MOB2, MPC1, MRE11, MRPL58, MRPS25, MRPS7, MT2A, MTCP1, MTRF1L, MYOC, NCOR2, NCSTN, NEURL1, NEUROG1, NF1, NFKB1, NFKBID, NKX3-1, NOC2L, NOD2, NOG, NOL3, NOS2, NPC1L1, NPM1, NR5A1, NR5A2, NRARP, NRDE2, NTF3, NTNG2, NUAK1, NUCKS1, NUP205, OAZ2, OPN1MW, OR10W1, OR11H7, OR2T2, OR56A5, OR6S1, OTP, P2RY12, PABPC1, PAFAH1B2, PAK3, PALS1, PAX2, PAX8, PCDHA3, PCDHB4, PDCL3, PDE7B, PECAM1, PELP1, PER2, PFKFB1, PGM2, PHEX, PHF5A, PI4K2B, PIK3C2A, PIN1, PIP4K2B, PITX2, PKD1, PLA2G4A, PLA2G4F, PLD1, PLEKHF2, PLG, POLB, POLE, POLR2A, POLR2K, PPM1B, PPP3CA, PRDX5, PRDX6, PRKACA, PRKCA, PRKCD, PRRX1, PTGDS, PTH1R, PTK6, PTPN2, PTPRO, PTPRS, PTPRZ1, PUS1, PVALEF, PYM1, RAB33B, RAB38, RAB7A, RAPGEF2, RARG, RASGRP3, REV1, RFC3, RFPL1, RGPD4, RHOA, RHOC, RNF146, RNF212, ROS1, RPGRIP1L, RPS6KB1, RTL8A, RTRAF, RUVBL1, SAMHD1, SATB2, SCAP, SCG2, SCN4B, SCNN1D, SCNN1G, SDC4, SDCBP, SEMA3E, SEMA4G, SERPINA1, SERPINB2, SFPQ, SFRP2, SGCG, SGK1, SH3BP1, SH3GLB1, SHROOM2, SIN3A, SIRT5, SIX4, SKIL, SLAMF9, SLC25A33, SLC38A1, SLC43A3, SLC4A1, SLC4A8, SLC8A3, SLIT2, SMAD4, SMARCA2, SMARCA4, SMARCD1, SNCB, SNF8, SNX30, SNX32, SOCS1, SOD2, SOD3, SORCS2, SOX9, SPO11, SRPK1, STAR, STIM2, STMN1, STOX1, STX10, STX4, STXBP1, STXBP4, SULT1A2, SUSD2, SYAP1, SYCE3, SYCN, SYN3, SYT4, TAF10, TAF7, TAF9, TAOK2, TAS2R10, TAS2R60, TAS2R7, TBL1XR1, TBX3, TESC, TEX19, TFF3, THBS4, TICRR, TMED7, TMEM107, TMEM47, TMSB10, TMSB4X, TP53, TP53BP1, TPCN1, TRIM14, TRIM24, TRIM33, TRIM41, TRIM68, TRPV1, TRPV4, TSC2, TUBB2B, UBB, UBE2N, UFL1, UNC93B1, UPF3B, UQCRFS1, UROD, USF1, USP17L2, USP33, USP5, UVRAG, VCP, VDAC1, VLDLR, VMP1, VPS35L, VSNL1, VWC2, WHRN, WNT3A, WNT5A, WNT9B, WWOX, WWTR1, YTHDF1, YWHAB, YWHAZ, ZCCHC7, ZNF285, ZNF484, ZNF598, ZZZ3

Column: mmc5.xlsx-h_all_v2022_1_Hs_symbols-Unnamed_433
Genes (432): A4GNT, ABCD2, ABITRAM, ABL1, ACADM, ACADSB, ACVR1, ACVRL1, ADAMTS1, ADAMTSL2, ADIPOQ, ADTRP, AFAP1L2, AIF1L, AKAP17A, AKAP6, ALOX15, ANAPC1, ANO9, ANXA8, AP1AR, APLP1, APOE, AQP4, AQP5, ARHGAP19, ARHGEF2, ARID4B, ARL2, ARRB2, ASNS, ATAD5, ATP2A1, ATP5MC2, ATP6V0A1, ATP6V1G2, AURKC, AVP, BACE1, BAG4, BANF1, BCL6, BICRAL, BMP2, BMP8B, BMPR1B, BTC, BTK, BUB3, C5AR1, CAB39L, CACNB3, CACNG7, CALR, CAMTA2, CAPRIN2, CARD10, CC2D2A, CCL13, CCL21, CCL3, CCNA2, CCNJ, CD151, CD200, CD68, CD99L2, CDC20, CDH1, CDK4, CEACAM1, CFLAR, CNIH2, CNOT4, COASY, CPAP, CTNNA3, CUX2, CXCL2, CXCL5, CXCR4, CYP26C1, DCDC1, DEFB115, DISC1, DNAJB9, DNAJC1, DPEP2, DYNLT4, EML2, ENTPD2, EPB41L5, F11R, FAM169A, FBXL12, FBXL5, FBXW5, FBXW8, FEZ1, FGF10, FGFR2, FGFR4, FIGNL1, FIS1, FMOD, FOLH1, FOLR1, FOXD3, FRZB, FSHR, FSIP2, FUT7, FYN, G6PD, GABRB1, GABRB3, GABRD, GABRG3, GALNT11, GAP43, GATA3, GATA6, GCM2, GDF1, GFM2, GH2, GJB2, GJD2, GOPC, GPER1, GPM6A, GPR108, GPR82, GPS2, GPSM2, GRIN1, GSTT1, GTF2F1, H2AX, HCAR2, HCN3, HDAC3, HEATR5B, HERC2, HERC4, HES7, HEY1, HHIP, HIPK2, HLA-C, HLTF, HNF4G, HOMER2, HOMER3, HOXB1, HOXC11, HPX, HSPA2, HSPBP1, HTR4, HYAL2, ID1, IDUA, IFIT5, IFNL1, IFT20, IGF1, IGSF9, IL15, IL2, IL7R, IMPACT, ING5, INHA, INSIG2, IPMK, IQGAP1, IRAK1, ITGA2B, ITGAM, ITGAV, ITGB3, JPH3, KAT2A, KCNE2, KCNH1, KCNIP3, KCNN2, KEAP1, KIAA0319, KIF4B, KIF6, KLF15, KLRC2, KNG1, KPNB1, KTN1, L1CAM, LCAT, LDHA, LDLRAD4, LGR6, LIG4, LIMK2, LMBR1, LNPEP, LOC102723407, LRRD1, LSM11, LSM5, LTB4R2, LY96, LYZ, MAL, MAP1S, MAP2K7, MAP7, MAPK1, MAPRE3, MAS1, MDK, MELTF, MEPCE, METRNL, MID1, MIXL1, MMP25, MOSPD3, MPC2, MPP7, MS4A1, MSX1, MT3, MUSK, MYORG, MZT2A, NCF2, NCK1, NCOA1, NCS1, NDEL1, NEDD4L, NEDD9, NELFE, NF1, NFATC1, NFKBIZ, NHLRC1, NIPBL, NKIRAS1, NKX2-2, NKX6-1, NLRP12, NOS3, NPAP1, NPEPPS, NPLOC4, NPTN, NPTX1, NR4A1, NR5A1, NRIP1, NTN1, NTRK3, NUDT13, NUP155, NXT1, OLAH, OPRK1, OR10H3, OR11H4, OR14I1, OR2T5, OXSR1, P2RX4, P2RX6, PCDHA2, PCDHB3, PDCD4, PDGFC, PDGFRA, PFKFB2, PGK1, PGM5, PHF2, PICALM, PIK3CA, PIP4K2A, PITX3, PIWIL2, PKD1L3, PLA2G10, PLA2G12A, PLAT, PLD2, PLEK, PLIN2, PLLP, PLVAP, PLXNA4, POLD1, POLG, POLR2L, PPP1R3G, PPP2R3C, PRKN, PROX1, PRPF38B, PSMA1, PSMB3, PTPN2, PTPN23, PTPRS, PURA, PUS7, PYM1, RAB38, RABGAP1, RBM34, RBMS3, RFC4, RFK, RIOX2, RIPOR1, RIPOR2, RNASEL, RNF144B, RNF8, RPAP1, RPS4Y2, RPS6KA1, RRM1, RSL1D1, RSPO2, SAR1B, SART1, SCN5A, SCO1, SDCBP, SEMA3B, SEMA3E, SEMA5A, SEMA6A, SEPTIN5, SERPINE2, SGCD, SH3BGRL2, SHCBP1L, SHMT2, SIN3A, SIRT1, SIRT4, SLC1A1, SLIT1, SLITRK2, SMAD4, SMAD5, SMARCB1, SMARCD2, SMYD3, SNAI2, SNCA, SNW1, SNX8, SOCS1, SORD, SOX18, SPEF1, SPHK2, SRGAP2, SRPK1, SRPK2, STEAP1, STEAP4, STIM1, STMP1, STOM, SULT1A1, SURF4, SVBP, SYK, SYNJ1, TAF11, TAF9, TARDBP, TAS2R13, TAS2R14, TFRC, TGFBI, THEMIS, THPO, TLR10, TLR9, TM4SF5, TMEM38A, TNFSF9, TPD52L1, TPM1, TRADD, TRAF6, TREML1, TRIM15, TRIM41, TRIM59, TRRAP, TSG101, TTLL1, TTR, UBE2D4, UBE2V1, UBQLN3, ULK1, USP50, VCAM1, VCP, VDAC1, VGF, VPS8, VTN, WDR5, WDR59, WDR77, WNT2, WNT3A, XK, YPEL5, YWHAE, ZDHHC2, ZEB1, ZFYVE28, ZNF25, ZSWIM8

Column: mmc5.xlsx-h_all_v2022_1_Hs_symbols-Unnamed_434
Genes (430): ABHD10, ABHD17C, ABL1, ACKR1, ACSL5, ACTN1, ADAM19, AGFG1, AGPAT3, AGRN, AIRE, ALDOA, ALOX5, AMELX, ANAPC1, ANAPC4, ANKRD1, APLP2, APOA4, APOC1, APOE, ARG1, ARHGAP11A, ARSA, ASB1, ASIC2, ATG5, ATG7, ATOH7, ATP13A1, ATP1A2, ATP2A2, ATP2C2, ATP5ME, ATP8A2, ATR, AXIN1, BAG3, BAIAP3, BCL10, BCL11A, BIRC7, BMF, BMI1, BMP2, BRD7, BRINP2, BRMS1, C2CD2L, CACHD1, CACNB4, CAPG, CBX6, CCDC3, CCL1, CCL14, CCL24, CCL27, CCL5, CCNE1, CCNG1, CD1A, CD22, CD46, CDK1, CDON, CDT1, CDY1B, CENPS, CHD5, CHMP2B, CHMP4C, CHTOP, CLEC7A, CLIC5, COX18, CRADD, CRB1, CRTC1, CTDP1, CXCL10, CXCL12, CXCL17, CXCL3, CXCL9, CYP26B1, DCAF13, DEFB116, DNAJA4, DPEP3, DYNLT1, DYRK3, EDEM2, EED, EIF2AK2, FA2H, FEZF2, FFAR4, FGR, FMN1, FOLR1, FOXA1, FOXB1, FOXK2, FOXN1, FOXP1, FSHB, FTSJ1, FZD5, GABRB2, GABRD, GABRE, GABRP, GATA4, GBA1, GDF2, GEMIN2, GFI1B, GHR, GIT2, GJA1, GK5, GLTP, GMNC, GOLPH3, GP6, GPR4, GPX8, GREM2, GRIA1, GRIN2A, GSDMD, GSN, GSTT2, GUCA1A, GZF1, H2AZ1, HARS2, HAVCR2, HCAR1, HECW1, HERC1, HES5, HLA-DPA1, HM13, HOMER1, HOXB2, HRAS, HTR1A, IFI35, IFI6, IFT25, IGFBP3, IGL, IL17RC, IL18, IL3, IL33, ILK, ING4, INHBA, INPP5K, INTS1, IRAK4, IRF1, ITGA3, ITGAX, ITGB1, ITGB1BP1, ITGB2, ITGB5, JADE1, JAM3, JCAD, KAT2B, KAT6B, KBTBD13, KCNH2, KCNIP2, KCNK2, KDM2B, KIN, KIRREL1, KLRC3, KLRC4, KRIT1, KRT7, KYAT3, LAMB2, LCAT, LCK, LCLAT1, LCN2, LDHB, LETMD1, LLPH, LPXN, LRIG2, LRP2, LRP4, LRRC43, MACF1, MACROH2A1, MAD1L1, MAK, MAP10, MAP3K11, MAP3K13, MAPK15, MAPK3, MDK, MEF2C, MEFV, MLST8, MMRN2, MRPL50, MRPS2, MSX2, MTM1, MYPN, MZT1, NAA80, NAB2, NCCRP1, NCF4, NEB, NEK2, NEK4, NFATC2, NHERF1, NKX3-1, NLGN2, NLN, NNAT, NOCT, NPM1, NR5A1, NSMCE2, NUDT16L1, NUP93, OPHN1, OPRL1, OR10H2, OR14I1, OR2AE1, OR2L13, PAM16, PAN2, PANX1, PCDH17, PCDHA1, PCDHB2, PDGFRL, PDHX, PELI3, PGR, PICK1, PIK3CG, PITPNB, PKD1, PKD2, PLAU, PLD2, PLN, PLP1, PLSCR1, POGZ, POLD2, POLR2J3, POLRMT, PPBP, PPP1R15A, PPP2R2D, PPP3CA, PRC1, PRKACG, PRKCI, PRKN, PRORP, PROX1, PRPF4, PRSS23, PSMA8, PTBP2, PTGS2, PTPN3, RAB33B, RAPGEF1, RAPGEF2, RBBP6, RBM28, RBPMS2, RD3, RERG, RET, RFC5, RHOA, RIPK2, RND3, RNF148, RPL30, RPN2, RPS3A, RPS6KA3, RPS6KA6, RPS9, RXRA, SAMD4A, SAV1, SCN10A, SCNN1G, SDC3, SEMA3B, SEMA5B, SEMG1, SEPTIN14, SEPTIN4, SETD2, SGCG, SGK3, SH3BP4, SH3TC2, SHANK1, SHC1, SHH, SHMT2, SIAE, SIK3, SIRT1, SIRT2, SLC10A3, SLC11A1, SLC16A1, SLC1A1, SLC25A23, SLC35C1, SLC5A3, SLC9A8, SLCO1B3, SLCO5A1, SLIT3, SLITRK6, SMAD5, SMAD7, SMARCA4, SMARCC1, SMARCD3, SNAI2, SNCG, SNX10, SOCS3, SOHLH1, SOX6, SPAG9, SPOCK3, SPPL2B, SRC, SRPK2, SSRP1, STING1, STK32B, STX12, STX19, SULT1A3, SUPV3L1, SUSD4, SYK, SYP, SYT1, SYTL4, TAF10, TAF12, TAOK1, TAS2R10, TBC1D10C, TBC1D30, TBCD, TCF15, THBS1, THOC2, THRA, TIMP1, TIPARP, TLN2, TMBIM6, TMEM225, TMEM38B, TNFSF18, TOLLIP, TPR, TPSB2, TREM2, TRIB3, TRIM47, TRMT11, TRPM8, TSC1, TSKU, UBE2V2, UCHL1, UCN, UGCG, UNC13C, USP17L1, USP34, VDAC1, VDAC2, VGF, VIM, VPS33B, VPS37B, VPS4B, WDR54, WNT3, WNT4, WNT5A, WWTR1, YBX1, YWHAE, YWHAH, ZBTB32, ZC3H12D, ZDHHC21, ZDHHC24, ZFP14, ZFPM2, ZFYVE1, ZNF345, ZNF629, ZRSR2

Column: mmc5.xlsx-h_all_v2022_1_Hs_symbols-Unnamed_435
Genes (435): ACAD10, ACLY, ACSM4, ACVR1B, AGO2, AGPAT4, ALOX15, ALS2, ANKRD1, ANKRD27, APIP, APOA4, APOB, APP, AQP6, AR, ARG2, ARHGEF15, ARHGEF2, ARHGEF5, ARNT, ARRB2, ARSB, ASB4, ASIC1, ATAD2B, ATP1A3, ATP2A3, ATP5MC3, ATP6AP1, AVPR1A, AXIN2, BCL2L13, BCLAF3, BLMH, BMP4, BMPR2, BPIFA1, BRAF, BRDT, BRINP3, BRK1, BRMS1, BTK, CABP1, CACNA1A, CACNA1C, CACNG1, CAPRIN2, CASP1, CBX5, CCL15, CCL3, CCNG2, CCT6A, CD151, CD163, CD1B, CD34, CD68, CD80, CD96, CEND1, CEP126, CERS6, CHFR, CHMP2B, CHORDC1, CHRNA6, CNTN6, CPNE3, CSF2RA, CSMD1, CTAGE15, CTC1, CTTNBP2, CUL9, CXCL6, CYP7B1, DCAF16, DEFB119, DHRS7B, DHTKD1, DLG5, DNAH7, DOCK1, DRG1, EDEM1, EDF1, ELAC2, ELANE, ENO4, EZR, FADD, FAM193B, FBXO22, FBXO33, FBXO38, FBXO43, FEZ1, FGF13, FGFR4, FHL2, FLI1, FLRT3, FOLR2, FOXA2, FOXO1, FRK, FUT7, FXYD1, FZD2, FZD4, G6PC2, GABRE, GABRG1, GABRR1, GAREM1, GAS1, GBP1, GCNT2, GLG1, GNAT3, GREM1, GRIA2, GRIN2B, GRIP1, GRM5, GSK3A, GSTZ1, GUCA1B, H2BC5, HDAC3, HEMK2, HES1, HLA-E, HMCN1, HOXB3, HPS6, HRG, HTR1B, ICE1, ID1, ID4, IDO1, IFNA1, IGF1R, IGF2, IGFBP5, IGLL1, IL20RB, IL4, ILK, INS, INSR, IRX3, ITGA2, ITGA5, ITGB1, ITGB3, ITGB3BP, ITGB6, JAM3, JPH1, KCNIP1, KCNJ2, KCNMA1, KCTD5, KDR, KIF17, KIF20B, KIF27, KIT, KLRD1, KRTAP5-5, KXD1, LAG3, LAMP5, LCN2, LCN9, LDHC, LEP, LIMD1, LINGO3, LMX1A, LRP1, LTBR, MACROH2A1, MAG, MAK, MAP1LC3A, MAP1S, MAP4, MBP, MED1, MED22, MEF2C, MELK, MEP1B, MGARP, MLLT6, MRC2, MRPL14, MSH6, MTOR, MUSK, MYL7, MYOM2, MYOT, NBN, NCOR1, NDE1, NEDD4L, NF1, NFATC3, NHLRC3, NKX6-1, NMB, NOC2L, NOX5, NPS, NR1I2, NR5A2, NRTN, NSG1, NT5C1A, NT5E, NUMA1, OFD1, OGDH, OR10H1, OR4C3, OR4F16, OR5K2, OR5K4, OR6F1, OR8D4, OSBP, OXGR1, P2RY12, PABPC1, PAFAH1B1, PALS1, PARL, PARN, PARP9, PARVG, PCDH8, PDE3B, PDGFRB, PENK, PF4, PFKL, PICK1, PIK3R1, PITX2, PKD2, PKHD1, PLA2G2D, PLAUR, PLEC, PLEKHA1, PLSCR1, PLXNA1, PLXNA3, PMEPA1, POC1A, POLD4, POLE, POLRMT, PPT1, PRKD2, PRKD3, PRNP, PRPF3, PRPS1, PRR5L, PRTG, PTPN1, PTPN6, PUM1, PVALB, RAB23, RASAL1, RBBP4, RBM10, RBM23, RBX1, RC3H2, RHBDF2, RHO, RHOF, RHOG, RIN2, RMI1, RNF180, RNF185, RNF223, RNF31, RPL11, RPL26L1, RPL37, RPS6KB1, RPTOR, RPUSD4, RRAS2, RYBP, SART1, SCGB2A1, SCN5A, SCT, SDHD, SEMA5A, SEMA6A, SEMA7A, SEMG2, SEPTIN7, SERPINE2, SETDB2, SFRP1, SFXN3, SGK1, SH3BP4, SHB, SHCBP1L, SHH, SHPK, SKA1, SKP1, SLC12A2, SLC12A5, SLC18A2, SLC23A2, SLC25A23, SLC39A5, SLC44A1, SLC4A5, SLC5A5, SLF1, SLIT2, SMARCC2, SMARCE1, SMCP, SMG1, SMG5, SMTNL2, SMURF1, SNAI1, SNAP23, SNX15, SOD1, SPACDR, SPP1, SS18L1, STK3, STMN1, STYK1, SULT2B1, SVBP, SYCP1, SYDE1, SYT1, SYT7, SZT2, TAF12, TAF13, TAF3, TAFA3, TAS2R14, TBX18, TCF7L1, TCOF1, TENM4, TENT4B, TERF1, TEX15, TFIP11, TGFB2, TGFB3, THBS4, TIPARP, TJP1, TMEM100, TMEM9, TMPRSS15, TNF, TNFRSF13B, TNFSF14, TNFSF4, TRAPPC10, TREM1, TRIB2, TRIB3, TRIM32, TRIM37, TRIM39, TRIM58, TRPM2, TTK, UBASH3B, UBQLN2, UBXN1, UCN, UCP2, ULK2, UMOD, UMODL1, UNC119, UQCC3, USP15, UTP14A, VIM, VIP, VPS36, VSIG1, VWA2, WASL, WDR13, WHRN, WNT5A, WNT7A, XCL1, YBX1, YTHDF3, YWHAG, YWHAZ, ZBTB32, ZDHHC17, ZDHHC20, ZDHHC21, ZDHHC23, ZNF205, ZNF281, ZNF438, ZNF594

Column: mmc5.xlsx-h_all_v2022_1_Hs_symbols-Unnamed_436
Genes (426): ABCB10, ABCG1, ACER2, ACTL6B, ADNP, AKAP5, AKAP7, AKIRIN2, ALDH7A1, ALDOA, ALK, ANGPT1, ANK3, ANKRD50, AP3B1, APP, ARG1, ARHGAP4, ARNT, ARTN, ATP1B3, ATRAID, AVPR1B, BCO1, BCOR, BDKRB1, BIRC2, BLK, BMI1, BMP5, BNIP3, BTC, C10orf67, C5AR2, CACNA1B, CACNG8, CALCA, CALCR, CAMK2G, CAPRIN2, CAPZA3, CASP4, CASQ2, CATSPER3, CBX7, CCL16, CCL3, CCL5, CCN1, CCNH, CCR2, CD1C, CD27, CD36, CD86, CD8A, CDC42, CDC73, CDK5RAP2, CFAP20, CHAC2, CHD8, CHMP2B, CHPT1, CLASP1, CLDN17, CLOCK, CLRN2, CNOT7, COL6A5, COQ3, CPNE1, CROCC, CSGALNACT2, CTDNEP1, CX3CL1, CXCL1, CXCL11, CYFIP2, CYP4F11, DAAM2, DBF4B, DEFB105A, DEFB121, DIP2B, DISP1, DLG5, DLGAP3, DNAJA3, DOCK5, DOCK7, DSCAM, DTNBP1, ECPAS, EEF1AKMT3, EEF2KMT, EHD3, EIF4A2, ELSPBP1, FAM110C, FAM20C, FAM50A, FBH1, FBXL12, FBXL18, FBXO42, FERMT3, FGF22, FH, FLRT2, FMN2, FN1, FOLR2, FOS, FOXA3, FOXC1, FOXP1, FRZB, FTH1, FUNDC2, FXYD3, FZD2, FZD4, FZD5, G6PC1, GABRG1, GABRG2, GABRR2, GAS2L2, GAS6, GATA6, GBA2, GDF2, GLIS2, GMFG, GPER1, GPR78, GRIN2C, GSK3B, GTF2A1, GTF2F1, GTPBP2, GUCA2A, H2BC3, HAVCR2, HES1, HEYL, HLA-F, HOXB4, HPS4, HSF1, HTR2A, ID2, IDE, IDH1, IFNA2, IFNG, IKBKB, IL1B, IL36R, IL5, INCENP, INO80E, INPPL1, INS, INSC, INSM1, IRX1, ISCA1, ISL1, ITCH, ITGA6, ITGAV, ITGB1, ITGB3, ITGB8, ITK, KAT2B, KCNAB1, KCNJ3, KCNQ4, KDM2B, KIF2B, KIFC2, KIT, KLHL25, KLKB1, KRT1, KRT27, KRTAP5-2, LAMB4, LAMC1, LAMTOR2, LASP1, LBR, LDB1, LDLR, LEF1, LGR6, LIN28B, LIPM, LRP2, LTF, MACO1, MAN2A1, MAN2B1, MAP3K3, MAP3K7, MAPT, MAS1, MBD3, MCM9, MDK, MEF2C, MFNG, MGST2, MIDN, MIEN1, MINK1, MOV10L1, MPV17L, MRAS, MRPS26, MSTN, MT-CO2, MTCH1, MTDH, MTPAP, MXD3, MXI1, MYEF2, MYH6, NALCN, NAPG, NCBP1, NDUFA13, NDUFC2, NECTIN1, NEDD9, NEURL1, NF2, NFATC4, NGF, NLGN4X, NODAL, NOG, NR1H4, NSMF, NTN1, NUB1, NUP88, OBSCN, OR14K1, OR2A42, OR4S1, OR5F1, OR6C74, OR6M1, OTP, OTUB2, OTULIN, OXCT1, OXSR1, PARD3, PAXIP1, PCDH15, PCYT1A, PDK1, PFKM, PGF, PHOX2A, PI4K2A, PIGR, PIK3R2, PINK1, PIP4K2B, PIP4P1, PIP5K1C, PITPNM3, PITX3, PKHD1, PLXNA1, PLXNA3, PML, POLE2, POM121L12, POT1, POU4F2, PPM1F, PPP3CA, PRKAA1, PRKD1, PRNP, PRPF6, PRPS2, PSEN1, PTGES2, PTPN2, PTPN6, PYDC1, RAB38, RAB44, RAB7B, RAB8A, RABGEF1, RAP2C, RAPGEF6, RCE1, RCSD1, RGS17, RHOD, RHOQ, RICTOR, RMC1, RNASE1, RNASE2, RNF167, RNF19A, ROBO4, RPL26, RPS6KB2, RSL1D1, RYBP, SASH3, SAXO6, SCGB2A2, SCNN1A, SEH1L, SEMA3E, SEMA6B, SEMA7A, SERPINA5, SERPINB12, SERPINF2, SETX, SF3B5, SFRP1, SH3GL2, SHARPIN, SHH, SHOX2, SHPK, SIMC1, SIX1, SKP2, SLAIN2, SLAMF1, SLC11A2, SLC23A1, SLC23A2, SLC25A22, SLC30A1, SLC39A7, SLC44A2, SMAD6, SMARCD1, SMC5, SOD1, SORL1, SPA17, SPAST, SPCS1, SPEF1, SPTAN1, SPTBN4, SRPX2, SRSF5, SS18, SSH1, STAT1, STK4, STXBP4, SULT2A1, SYMPK, TAL1, TAS2R41, TBX20, TEAD4, TESK1, TGFA, TGFB2, THBS1, THTPA, THY1, TLE3, TLR1, TLR9, TMEM108, TMEM114, TMEM120A, TMEM9, TNC, TNFSF9, TRAM2, TRH, TRPM1, TRPV1, TSC1, TSKU, TUBD1, UBAP1, UBC, UBE2E2, UGGT2, UGT1A10, UGT2B4, URI1, USP1, USP2, UTP14C, UTP4, VEGFD, VIP, VPS51, VPS53, VPS72, WNT7A, XDH, XRCC6, YTHDF3, ZC3H12A, ZDHHC11, ZDHHC2, ZDHHC9, ZNF485, ZP3

Column: mmc5.xlsx-h_all_v2022_1_Hs_symbols-Unnamed_437
Genes (425): ABL1, ACSS3, ACTN2, ADAM9, ADD3, AGO1, AGRN, AKAP5, ALK, AMPH, ANAPC2, ANXA6, APLP1, APOH, APPL2, ARF6, ARG2, ARHGAP11B, ARHGAP18, ARHGEF16, ASB2, ATP2B1, ATP5ME, ATP6V0A1, ATP7A, ATRX, AURKA, BABAM2, BAIAP3, BAK1, BIN3, BLTP1, BMAL1, BMP2, BMP5, BRIP1, BRSK2, BSCL2, BUD31, C1QTNF9B, C5AR2, CACNA1C, CACNB2, CACNG7, CALB1, CAMLG, CAMSAP3, CARMIL1, CASP8, CAV1, CCDC51, CCL17, CCL7, CD1B, CD1D, CD3G, CEMIP, CEP135, CFAP73, CGA, CHPT1, CHST12, CIC, CIITA, CLEC12B, CLEC1B, CLEC6A, CNOT6L, CNPPD1, CNTNAP1, CPEB1, CPEB4, CREB3L3, CXCL5, CXCL9, DBNDD1, DCAF4, DEFB106A, DEFB123, DHX29, DICER1, DKK3, DLL4, DPF1, DPP9, EEF2K, EIF4A3, EIF4E, ELP6, EPGN, EPN1, ESPL1, ESPN, EXOSC3, FAHD1, FBXL17, FBXO5, FBXO7, FBXW4, FBXW7, FFAR4, FGFR1, FHIT, FKBP1A, FLRT1, FOSB, FREM2, FUT8, FXN, FYN, FZD8, G6PD, GABRB3, GABRG2, GABRG3, GATA1, GBP1, GDF9, GDI1, GGCT, GIT1, GJA3, GLI1, GOLPH3, GPR17, GPR31, GRAMD4, GRIN2D, GSTP1, GTF2A2, GUCA2B, GZMB, H3-3A, H3C14, HAND2, HERPUD1, HERPUD2, HEY1, HEY2, HLA-G, HNF4A, HOXB5, HSBP1, HSPA1A, HSPA4L, HTR2B, IBTK, ID1, ID3, IDI1, IFFO1, IFNA4, IGF1, IKBKB, IL18R1, IL1RAP, IL27RA, IL4, IL6, ING2, INS-IGF2, INSIG1, INSR, IRAK4, ISLR2, ITGA1, ITGAX, ITGB3, ITIH6, ITPKB, ITSN1, JAGN1, JAK1, JAK2, JMJD1C, JPH2, KCNB2, KCNJ4, KDM2A, KIF27, KIRREL2, KITLG, KLHL1, KNDC1, KNG1, KRT10, KRTAP5-6, LAMA1, LCK, LCP1, LDB1, LEP, LGMN, LHCGR, LONRF1, LOX, LPO, LRP1, LRRC52, LRRC8B, LTK, LTV1, LYN, MANBA, MAOB, MAP1B, MC1R, MCU, MEA1, MEF2A, MEIOB, MFGE8, MGST1, MICAL2, MICU3, MIGA2, MOXD1, MRPS24, MSH2, MTA1, MTNR1B, MTOR, MUS81, MYB, MYBPHL, MYL2, MYRIP, NANOS1, NAPA, NCAPG2, NCCRP1, NCK2, NCOA5, NEDD9, NEFM, NELFB, NEU1, NFE2L2, NGFR, NGLY1, NKD1, NOS1, NOS2, NPM1, NR1D2, NUMBL, NUP205, NUP98, OBSL1, OR2W3, OR5AP2, OR6C3, OR8A1, OXT, P4HA1, PAIP2, PAK1, PCID2, PCM1, PCSK9, PDK2, PFKP, PHAX, PI15, PIK3CA, PIK3CD, PIP, PIP4K2A, PITPNB, PKDCC, PKHD1, PKM, PLA2G6, PLG, PLK1, PLSCR3, PLXNA2, PLXNC1, PMPCB, POLG, PON1, POPDC2, POU2AF1, PPP1R9B, PPP3CA, PPP3CB, PPP4R4, PRKAA2, PRKAG3, PRMT8, PROC, PSAP, PSMF1, PTPN2, PTPRB, PTS, PUS7L, QPRT, RAB17, RAB2B, RAB3A, RBM15, RBP4, RBP5, RBPJ, RCHY1, REEP2, RGS22, RHBDF1, RNASE2, RNASE3, RNF167, RNF19A, RPL5, RPS3, RPS6KA5, RPS9, RPTOR, RYK, SCARB1, SCNN1B, SCRIB, SDCBP, SEC13, SEMA5A, SEMA6C, SEMA6D, SERPINB11, SETD1B, SF3B3, SHOX2, SIGLEC9, SIPA1L1, SIRT1, SIRT3, SIRT6, SLC10A3, SLC12A6, SLC1A1, SLC23A1, SLC23A2, SLC24A2, SLC30A2, SLC6A3, SMAD3, SMARCD2, SMCP, SMG8, SMO, SMPD1, SNX7, SOCS5, SOD1, SON, SOS1, SPAST, SPG7, STAT6, STRADB, STXBP4, SUPT4H1, SYNDIG1, SYNE1, SYT8, TAF7L, TAFAZZIN, TARDBP, TAS2R40, TBK1, TBL1X, TCF7L2, TCIM, TCTN1, TDG, TEX10, TFAP2A, TFAP2D, THY1, TIE1, TIMP3, TJP1, TLR2, TLR4, TMEM14A, TMEM235, TMEM38A, TMOD4, TMPRSS4, TNFRSF4, TOX, TPX2, TRAPPC10, TREM2, TRIB1, TRIM34, TRIP12, TUBB6, TUBE1, TWF1, UBE2L3, UBQLN4, UCHL3, UCN, UGT1A7, UGT2B7, USP27X, UVRAG, VASH2, VASP, VWA1, WAS, WNK1, WNT1, WNT5A, WNT5B, XRCC2, XRCC6, YBX3, YTHDF2, YWHAH, ZBTB11, ZC3H12A, ZFAND1, ZNF106, ZNF830
